Source: Rummagene, which extracts columns of genes from supplementary tables. Genes are given as human symbols even where the study used another organism, and not in the table's order.

Genes (29): AGO2, CYFIP1, DCP2, DCPS, EIF3D, EIF4A1, EIF4E, EIF4E1B, EIF4E2, EIF4E3, EIF4G3, GEMIN5, IFIT5, LARP1, LSM1, METTL1, NCBP1, NCBP2, NCBP2L, NCBP3, NSUN2, NUDT10, NUDT11, NUDT16, NUDT3, NUDT4, NUDT4B, SNUPN, WDR4
Column: Table_3.xlsx-Sheet1-Genes
Caption: Molecular Signatures Database (MSigDB) (http://www.gsea-msigdb.org/gsea/msigdb/index.jsp), including GOMF_M7G_5_PPPN_DIPHOSPHATASE_ACTIVITY, GOMF_RNA_7_METHYLGUANOSINE_CAP_BINDING, GOMF_RNA_CAP_BINDING, and the reported review ( **Supplementary Table 3**)  Click here for additional data file

Paper: PMC9168541
